Paper: PMC13800110
Gene lists read by software from the paper's tables and supplementary files (Rummagene). Names were converted to human gene symbols, whatever the organism studied; row order is not kept.

Column: v1.xml-Table_1-Genes
Genes (7): CASP3, CASP9, GAPDH, BCL2, CASP8, CYCS, BAX
